Gene lists read by software from the paper's tables and supplementary files (Rummagene). Names were converted to human gene symbols, whatever the organism studied; row order is not kept.

Genes (6): ARGFX, DUXA, LEUTX, NOBOX, TPRX1, TPRX2
Column: 12864_2024_Article_10969.nxml-Table_1-Gene_acronym; 12864_2024_10969_MOESM3_ESM.pdf-0-Protein

Genes (13): GART, MT-ATP6, MT-ATP8, MT-CO1, MT-CO2, MT-CO3, MT-CYB, MT-ND1, MT-ND2, MT-ND3, MT-ND4, MT-ND4L, MT-ND5
Column: 12864_2024_10969_MOESM1_ESM.xlsx-Supplementary_Table_S5-Unnamed_1

Paper: PMC11542365
